Paper: PMC10842108
Source: Rummagene, which extracts columns of genes from supplementary tables. Genes are given as human symbols even where the study used another organism, and not in the table's order.

Column: v319.xml-Table_2-Specificity
Genes (18): CCR4 CCR6 CCR7 CD226 CD27 CD28 CD38 CD4 CD8A CXCR3 CXCR5 ENTPD1 FAS IL7R KLRG1 NCAM1 NT5E PTPRC
